Paper: PMC12220729
Source: Rummagene, which extracts columns of genes from supplementary tables. Genes are given as human symbols even where the study used another organism, and not in the table's order.

Column: NRR-21-612.nxml-Table_1-Receptors
Genes (17): EPHA1 EPHB1 PLXNA2 PLXNA4 ROBO4 NEO1 EPHB2 CCR5 PLXNB1 PLXNA1 EPHA4 EPHB3 CXCR4 PLXNB2 ADGRG1 PLXNC1 TREM2
